Paper: PMC6305627
Source: Rummagene, which extracts columns of genes from supplementary tables. Genes are given as human symbols even where the study used another organism, and not in the table's order.

Column: fimmu-09-02975.nxml--4_epg
Caption: correlations between epg values and IL-1β (p = 0.006) and with TNF-α (p = 0.00**2**)  Correlations between cytokine and chemokine concentrations in peripheral blood and S. mansoni egg counts (epg), as determined in individuals by the Kato-Katz method (>4 epg)Cytokines and chemokinesIL-1βIL-6TNF-αIL-27CXCL10IL17AIL-10IL-5IL-13IL-33CCL11CCL17CCL5
Genes (10): CCL11 IL5 IL27 CCL5 IL10 IL17A CCL17 CXCL10 IL13 IL6
